Paper: PMC9308932
Gene lists read by software from the paper's tables and supplementary files (Rummagene). Names were converted to human gene symbols, whatever the organism studied; row order is not kept.

Column: 12906_2022_Article_3671.nxml--cytochromes
Caption: The activity of P450s was evaluated by corresponding metabolites using HPLC with Agilent 1**2**  The detection conditions of HPLC for each CYP450 isoenzymesCYP1A2CYP2A6CYP2B6CYP2C8CYP2C9CYP2C19CYP2D6CYP2E1CYP3A4
Genes (9): CYP1A2 CYP2A6 CYP2B6 CYP2C19 CYP2C8 CYP2C9 CYP2D6 CYP2E1 CYP3A4
